Source: Rummagene, which extracts columns of genes from supplementary tables. Genes are given as human symbols even where the study used another organism, and not in the table's order.

Genes (5): BLOC1S3 CALR LTA LTF POMT1
Column: neu.2018.6306.nxml--Area
Caption: cognitive tasks. In both subject groups, PASAT induced attenuation of oscillatory activity (Fig. 1; **Table 3**)  Channel-Level Alpha Peak Power Changes Between Rest and ActivationsZ (EO / P)LFRFLTRTLPRPLORO

Paper: PMC6653790
